Gene lists read by software from the paper's tables and supplementary files (Rummagene). Names were converted to human gene symbols, whatever the organism studied; row order is not kept.

Genes (204): H2AJ, CHMP4B, IDH1, TNFRSF21, H2AC7, IFNA8, PYGB, CHMP4A, IFNA14, FAF1, IFNA16, SPATA2, IFNA13, RIPK3, EIF2AK2, SLC25A4, SMPD1, FTL, SIRT1, TICAM2, SLC25A5, USP22, IRF9, STAT1, IFNA5, FAS, H2AZ2, CAPN1, CYBB, CAPN2, VDAC1, CHMP2A, VPS4A, TERT, IFNB1, XIAP, TNFRSF1A, CHMP4C, H2AX, IL33, CHMP5, IFNA10, ALK, TLR3, STAT4, AIFM1, APP, JAK3, TRAF2, DNMT1, SHARPIN, LEF1, STAT6, IFNGR1, TNFRSF1B, PLA2G4E, H2AC11, CHMP1A, STAT2, H2AC25, GATA3, PLA2G4D, FTH1, IFNA17, SQSTM1, HSPA4, CHMP3, NLRP3, IFNA4, H2AB2, BID, CD40, ALOX15, CHMP6, SLC25A31, RIPK1, FADD, PPIA, MYC, IFNA21, PYGL, CYLD, CAMK2A, MAPK10, CAMK2G, SLC25A6, H2AC4, SLC39A7, HSP90AA1, TRADD, CFLAR, BRAF, H2AC12, RNF103-CHMP3, CHMP7, HAT1, STAT5A, PANX1, H2AC17, H2AZ1, CAMK2D, BACH2, TYK2, RNF31, GLUD1, TRIM11, STUB1, CDKN2A, IFNG, MPG, H2AC8, IFNAR1, USP21, CAMK2B, DIABLO, STAT5B, TNFAIP3, BIRC2, MACROH2A1, IL1B, HMGB1, HDAC9, PGAM5, H2AC18, TRPM7, CASP8, SIRT2, PPID, VPS4B, PYCARD, VDAC3, FASLG, H2AC19, IFNA1, H2AC15, IFNGR2, JAK2, TNFSF10, H2AC14, OTULIN, ZBP1, PLA2G4A, H2AC21, MAP3K7, BNIP3, TARDBP, CHMP1B, BIRC3, BAX, IL1A, H2AC6, RIGI, H2AC20, DNM1L, TICAM1, MAPK8, IFNA6, MLKL, RBCK1, ITPK1, CASP1, SPATA2L, H2AC13, H2AC16, ID1, JMJD7-PLA2G4B, CHMP2B, JAK1, TRAF5, PYGM, IPMK, ATRX, PARP1, GLUD2, FLT3, PLA2G4B, MACROH2A2, IDH2, PLA2G4F, EGFR, BCL2, HSP90AB1, H2AB3, TLR4, BCL2L11, IFNAR2, PLA2G4C, PLK1, IFNA7, MYCN, IFNA2, H2AC1, TSC1, GLUL, MAPK9, TNF, VDAC2, KLF9, TNFRSF10A, SIRT3, TNFRSF10B, H2AB1, STAT3, AXL
Column: 12920_2023_1748_MOESM2_ESM.docx-0-Gene_symbol
Caption: previous studies [15, 16]. We ultimately identified 204 NRGs in the present study (Table **S2**)  Supplementary Material 2

Paper: PMC10685572
